Paper: PMC5062931 (part 1 of 5)
Source: Rummagene, which extracts columns of genes from supplementary tables. Genes are given as human symbols even where the study used another organism, and not in the table's order.

Column: 13148_2016_274_MOESM6_ESM.xls-Additional_file_6A-Additional_file_6A_IGHV_mutated_specific_CLL_hypermethylated_genes_in_PBMC_comparison
Genes (777): ELOVL4, HMGB3, ATRX, PASD1, DACH2, PRLR, SNX30, PROM1, LIPI, GAGE10, TRO, VCF2, FSTL5, CEP164, DLK1, NAP1L2, CHL1, ERCC6L, CES3, SMIM3, TREX2, ZC3H12B, MESP2, RCBTB2, G0S2, ZFP2, EGR3, SOBP, LRRC40, RBL2, LRRC18, WSCD2, IHH, TSPAN7, MAOB, SPATA31C2, TSHZ2, ST18, VSX2, FAM133A, SUCLA2, DOK5, RNF175, C1QL1, ITM2A, PAK3, FCMR, EMD, TTC19, YES1, NSDHL, PGK1, ARHGEF6, DOCK10, BMP10, MOSPD1, NRAP, SSR3, STAG2, CRABP1, ITIH4, CXorf58, TSPYL2, ARSL, TRAF3IP2, FOXP2, ZNF577, SYTL3, PHC1, FBXO40, TLL2, ZNF608, LAMP2, INVS, DOCK9, SHROOM2, SLC17A7, KLF12, NCK2, SRXN1, SUPT20HL2, ZNF773, KATNAL2, AMMECR1, BEX4, HPRT1, TNIK, TENT5A, CHEK1, TNFSF11, PCDHGA7, FRRS1L, MEGF10, CLCN1, IL1R1, SLC6A17, EGFL6, IKZF1, DMD, OTUD5, GUCY1A2, PCDHB5, UPK1B, LANCL3, DOCK11, CDKN2B, NXT2, FAM241B, VPS35L, RBBP8, CMTR1, FRZB, SH3RF2, FAM3A, GIPC2, HCN4, STK39, TCEAL5, HDAC6, SGIP1, C5orf15, LIMCH1, STS, TERF1, SIAH3, TBR1, ANKRD33, UPRT, LIN54, JPH1, GNPDA1, NDUFAF2, NDUFB6, TNRC6B, MAOA, EFCAB6, VPS39, VPS13D, CELSR3, SPDYE17, TNFSF14, SIRPA, TIMM8A, PPFIA2, PABIR2, ZNF708, NCKAP1, KREMEN1, PRPF18, CLCN4, MECP2, UNC5C, UPF3B, GAGE12J, MCHR2, ACIN1, HID1, PTK2, TXNDC5, ZFP28, TFDP3, ZNF449, ARMCX1, HOXB2, FAM133B, HSD17B10, STAG1, ARMCX2, FAM174B, SLC35B1, ZNF280C, FAR2, NWD2, LIN7A, PHF6, VCF1, BEX1, PDLIM3, GRIP1, RBM28, ZFP36L1, STX3, PPCDC, PRKX, WDR45, PRR23D2, FRMPD3, KIF12, ADAM11, ZNF711, SNX12, PGRMC1, EFNB1, MLLT3, TRPC5, MGAT4D, SLC16A2, DLG3, SMURF2, TFE3, CCDC169, KIDINS220, RAB11FIP5, SMIM10, MTM1, AR, KCNK5, MCF2L2, CREBZF, FAM110A, MBNL3, PDE1B, STK32B, ATP11C, SMIM10L2A, ITGA2, ZSCAN25, IGF2, C10orf67, C7, BEX5, AFF2, IQSEC2, THOC2, MTMR8, ZBTB40, TLR2, LDOC1, H2BW2, RUNDC3B, BMPER, LPAR6, FAM124B, COL4A4, RECK, CYTL1, ADGRG2, TNFSF10, SLC44A3, SLC25A43, ROPN1, GANC, GPC5, PNMA3, ACSM3, ZXDA, PKDCC, IFITM3, NXPH4, ADCY4, SLC22A15, CRYBA2, TEX36, CYB5R3, ABTB3, FOXL2NB, DNAH11, WDR44, APEX2, INMT, ATXN7L1, RPS6KA3, TECTB, RERG, TXLNG, PDHA1, ZNF391, DAAM2, PRDM7, ARPP21, BTG4, MAP7D3, LIN9, TASP1, KMT2C, HCRTR2, ATP7B, BSND, FOXO6, SERPINB2, SLC6A20, RBM41, ABCB4, KRTAP13-1, UXS1, CCDC160, SCG2, HOXA10, MAGEE2, C1orf87, TPBGL, C11orf58, XKRX, SPECC1L, SLCO3A1, TMSB15B, ELK1, HOXC8, ITK, YIPF6, MBTPS2, XIAP, MTR, MAGED2, GPR143, TEC, DOCK2, NXPH2, FNDC3A, CDKL5, PPP1R9A, ZNF714, UGT1A1, UBE2A, FOXI2, MLIP, PWWP2A, FOSL2, ENTPD3, SH3KBP1, GSX2, FER1L6, ASB2, ALKAL2, TBXT, LRCH2, BEND2, DUOXA2, NOX3, NID2, NEDD9, KIAA1958, WDR72, NUDT19, SLX4IP, MAP3K7CL, TMEM176B, PSMD10, MFSD6, BEND4, ERICH6B, DNAAF6, SPIN3, ZNF41, ARAF, GLDN, NR4A3, VSTM5, ST3GAL1, POLR2B, TMEM164, KCNE3, HPSE, ABTB2, CACNA2D3, RNF39, NLRP6, BICC1, TP53BP2, PRCC, STK26, SPIN4, SYT4, ZSWIM4, SYCP2L, RAB32, NKRF, COLGALT2, UBL4B, HBA2, SLC25A14, SEZ6, GAB3, POMT2, SSR4, ITPRIP, DNAH14, PHLDA3, URAD, RBMX, ABHD12, SLC9C1, IRF5, DESI1, FGF19, SHOX2, MYOF, KCNMB2, L3MBTL4, ERN1, ALDH1A3, KAZALD1, TBC1D8B, EBP, RAF1, PRPS2, GFPT1, ZNF723, GPBAR1, KEL, C11orf87, SEL1L2, STBD1, BLNK, TCEAL2, SPATA6L, CACNG2, VLDLR, ZNF674, RPGRIP1, RNF113A, CYP27A1, RAB33A, NR3C2, ENOX1, PCYT1B, PRAF2, PRR23D1, RPL39, PVALB, FRMPD4, TRIM9, XYLT1, OGT, OR1D5, PRPS1, SERPINA1, DGKI, CCDC9B, APOO, NPFFR2, SYTL4, KDM5C, NETO1, KCNJ5, CFP, C17orf67, PDK3, GPRASP3, UBA1, CT47B1, PDZD11, ASCC1, SFMBT2, EVI5, ZSCAN23, GPR101, BLK, INSR, RTL8C, FEZ2, SEMA4A, LPL, GRIPAP1, ARMCX3, KCNK16, MPP1, ANKK1, MAP3K15, DRC4, TMEM47, CAPN3, CHST12, CST5, LOX, CRY1, GPM6A, CHST7, DEXI, TSPAN6, PIGK, SORD, MED12, SEZ6L, SETD5, CHGB, RAI2, MYADM, TBL1X, PCDHA10, HOXD9, CPNE3, CA3, NUP50, ITGA1, GUCY2F, KCNK18, LIN28A, CITED1, FIG4, TGFBR3, ATP6AP2, AP2M1, GAREM2, DBT, C1orf141, EMID1, CD99L2, CTPS2, PEAK1, TMEM187, MOBP, SLC1A2, GSPT2, PLXNB3, LTBP1, GBE1, ZNF644, TPP2, UCP1, DYDC2, NDUFB11, TEKT3, AKAP10, PRSS12, FOXD4, CALB2, LMCD1, KCNK10, GDPD2, TCEAL4, NFX1, TMEM61, SLC2A10, TMEFF2, PNMA5, TCEAL3, DPYSL2, SPG7, XK, C1QL2, ZNF275, TAF9B, DYNLT3, CD244, PER1, ALG13, PNMA2, FGF13, AADAT, GOPC, PALM2AKAP2, KCTD16, ENOX2, TSR1, SLC25A48, PHKA2, SEMA6A, SLC9B1, RGS7, SMIM10L2B, GPRASP1, AMOT, ERC1, LZTS1, FREM1, PDPN, GCNA, SERPINB6, HAPSTR1, C1QTNF9B, SRPX, ARHGAP24, LGI2, CACNA1F, GNL3L, FJX1, PDE7A, GRIA4, SEC31B, L1TD1, AIRIM, PIM2, STXBP6, PNMA6F, OR2I1, NYX, GATA2, RBM10, MGAT4A, PDCD1LG2, SHISA4, PODXL, NOTO, KRT23, ZBTB33, USP51, STEAP1, SLC6A4, MAF, SLITRK2, ME3, PABPC4L, MSL3, BGN, FEV, SASH1, FBXO15, SLC22A3, B3GAT2, WNT6, SPATA13, C1QTNF2, IRS1, SPARCL1, MORC4, RARA, FAM184B, PPARA, MAMLD1, TMSB15A, RBM3, FAM199X, PPFIA4, DMRTC1B, CEBPB, SIPA1L2, AIFM1, TOGARAM2, RTL5, FTSJ1, FFAR4, RPIA, PUDP, IKZF4, CUZD1, MOSPD2, GRP, TMEM267, PDE4DIP, CFAP47, KLHL2, CALCR, KLK13, FAM120A, CELF5, HDGFL3, ZNF112, PNMA6E, ERICH3, TMEM255A, REG3G, ATOSA, HDAC8, NONO, MOXD1, JMY, MMGT1, SLC9A7, CETN2, PKNOX2, ZNF502, PCDHA7, SP140, GBP2, LY75, JADE3, WWC3, STK32A, CD5, NT5C1A, SEMA3D, CXCR3, SCG3, ATXN7, TMPRSS11D, LOC107986837, DKC1, ZNF283, ANXA2R, FOXD4L1, SNX9, PCSK1N, ABCB11, FBXO39, CACHD1, LOC124906010, ADNP2, SOCS2, MTMR1, SIRAL2, ELF4, AOAH, PCNX4, SIGLEC12, NEBL, GUCY1B1, DZIP1, HSPB2, ARHGAP6, ITGA5, CLOCK, PODXL2, SPACA5, MAGED1, GK, GPNMB, RPS6KA6, GPM6B, ACVR2A, PIGA, NRK, TBC1D25, RAB6D, SPATA18, KLHDC8A, WDR48, MT1M, SLC38A5, KCNJ1, CUL5, SMARCA1, SCML2, VBP1, IRF1, FAAH2, LAD1, AZI2, APLN, ZNF81, CTDSPL, SLITRK4, ARHGAP4, HLA-DRB5, PPEF1, TGFB3, TC2N, SYN1, SLC38A6, WDR13, EDA, GPRASP2, CSTF2, RAPGEF4, ACOT9, TRIQK, TENT4A, CCN4, TSC22D3, ALDH1L1, MTIF3, OR6S1, RAB39B, GDI1, USH2A, RAPGEFL1, SCHIP1, C20orf203, RPGR, NTNG1, CFAP300, FOXO4, COL4A6, CFAP91, F3, ZDHHC11, CFC1B, ANO5, RP2, GLI3, ZNF471, CDH3, ECT2L, RSU1, POTEI, FAM153A, TAB3, RBP1, NKAP, CRIM1, TLE4, PDZD4, KCNAB3, MCF2, CXCL14, RTL8A, UBQLN2

Column: 13148_2016_274_MOESM6_ESM.xls-Additional_file_6A-Unnamed_1
Genes (785): C17orf67, VLDLR, FAM47E-STBD1, CFAP300, DEXI, SLC6A17, XYLT1, GPR143, DPYSL2, ITM2A, PGRMC1, ATP11C, PPP1R9A, RPS6KA3, PPEF1, CHEK1, SIPA1L2, GBP2, CYP27A1, TAB3, TEC, NXT2, LMCD1, FOXP2, TSR1, GBE1, IGF2, CPNE3, SYCP2L, PNMA2, PDHA1, GAB3, FOSL2, TCEAL2, GDPD2, PRR33, SEZ6, FJX1, CCDC160, OR2AG1, PPFIA4, USP51, ARAF, TLR2, GPM6B, AIRIM, ZNF502, GPRASP3, KCNJ5, TXLNG, PODXL, BMP10, SMURF2, PIM2, FAM174B, ZNF711, ST3GAL1, PWWP2A, WDR13, SLC25A43, TCEAL5, MBNL3, TGFBR3, PCNX4, RTL8C, CEP290, AP2M1, KDM5C, NSDHL, VPS39, CTPS2, VPS35L, NXPH2, KCNK16, TBXT, TMPRSS11D, FAM110A, ERN1, EGR3, PHLDA3, NPFFR2, TRIM9, ANKRD33, DZIP1, SFMBT2, TSPYL2, DOCK9, RAF1, TNRC6B, SSR4, SPDYE9, ZFP28, GANC, POTEI, ZNF577, CCDC9B, SLC6A4, NYX, TPP2, WWC3, LAD1, LIN28A, GRIP1, MLLT3, FBXO40, HAPSTR1, BMPER, PRDM7, GAGE2E, SYT4, FRZB, ZNF112, RAB39B, MAOB, NOTO, ARHGAP24, DOCK11, GAGE10, CDH3, VSX2, MMGT1, ZBTB40, ITGA5, H2BW2, MSL3, HDGFL3, COL4A6, KCNJ1, TSPAN6, FAM133A, ITPRIP, CFAP47, MAP3K15, RBL2, DNAH14, OTUD5, ASCC1, SOCS2, RAPGEF4, FRRS1L, ATOSA, SUPT20HL2, ALG13, TMSB15B, TECTB, TASP1, RPIA, TPBGL, EFCAB6, KIF12, JPH1, TEX36, BEX4, CCDC169, ARHGEF6, LIMCH1, DACH2, SPATA9, EFNB1, PGK1, AOAH, RTL5, SLC1A2, CACHD1, C1orf87, ZNF674, SLC2A10, TTC19, CHL1, ARHGAP4, TMEM61, NEDD9, ARHGAP6, ZNF773, ATP7B, CDKN2B, SPECC1L, TSHZ2, CXCR3, GPNMB, PRKX, MTMR1, LDOC1, LTBP1, NDUFB6, ITK, PCSK1N, PABIR2, XKRX, TREX2, RBM3, SGIP1, ZNF275, ERC1, ZNF708, SEL1L2, STS, ARMCX1, NETO1, ZDHHC11, TLE4, SPARCL1, SCML2, GPBAR1, C1orf141, DOCK2, RNF113A, ITGA2, NTNG1, FAM241B, TIMM8A, PCDHB5, MTR, ACOT9, FAM3A, UPF3B, MTIF3, HPRT1, ABHD12, SSR3, TBC1D8B, GDF10, RAPGEFL1, SOBP, ZNF449, LSP1, ECT2L, PDE1B, HBA2, L3MBTL4, PHC1, ABTB3, KLF12, LIN7A, DYDC2, OR6S1, FAM153A, DRC4, NOX3, ZSCAN25, MOSPD1, HDAC6, SERPINB6, PALM2AKAP2, CST5, FGF19, WSCD2, CT47B1, SPATA18, PDK3, NONO, APOO, FOXD4L1, G0S2, AADAT, IQSEC2, HOXC8, SPACA5, TMEM187, HCN4, CRABP1, LRCH2, ITIH4, TMEM267, CRIM1, SNX30, FAM133B, NXPH4, INSR, PCDHA7, NRAP, KIDINS220, STXBP6, GNPDA1, RAB11FIP5, SEZ6L, SEMA6A, ROPN1, HMGB3, SERPINA1, ALDH1L1, PCDHGA7, LPAR6, NEBL, SEMA3D, ARSL, FAAH2, CLCN4, STK39, UXS1, FRMPD3, SLC38A6, LAMP2, FRMPD4, SERPINB2, SP140, OGT, TNFSF10, CALCR, NDUFAF2, KAZALD1, SHROOM2, MCF2L2, GUCY1B1, EGFL6, PASD1, KIAA1958, ZNF81, GATA2, RCBTB2, PPFIA2, FOXO6, AMOT, NCKAP1, ZNF714, PIGA, LZTS1, TBC1D25, ZNF723, TMEM164, CFP, HID1, TEKT3, PVALB, WDR48, LGI2, RAI2, ERICH3, ZNF608, TOGARAM2, WNT6, SLC17A7, PRPS2, CRYBA2, MPP1, USH2A, ADNP2, TRPC5, DUOXA2, PIGK, RNF39, C1QL2, WDR45, LIN9, SCG3, ZSWIM4, MAOA, RTL8A, GAREM2, TRIQK, CAPN3, SPATA31C2, RPGR, B3GAT2, ENTPD3, CFAP91, FBXO15, PDZD11, PEAK1, MCF2, PPCDC, CA3, HOXA10, KCNK10, SNX9, AMMECR1, UHRF1, LRRC40, FOXL2NB, CYB5R3, CALB2, C10orf67, PHF6, ACIN1, RP2, TRIL, PKNOX2, VCF2, EDA, FOXO4, SYTL4, CD5, C1QL1, PHKA2, SORD, PDE4DIP, TAF9B, UNC5C, FAM124B, FTSJ1, VCF1, HDAC8, EMD, PNMA3, FOXD4, MAP7D3, CRY1, XK, TTLL11, FNDC3A, NR3C2, CYTL1, HOXB2, UPK1B, BEND4, ZNF280C, DYNLT3, DLK1, TMEM176B, FFAR4, FSTL5, SNX12, DLG3, ZNF41, RSU1, F3, C1QTNF2, NAP1L2, RBM28, MTM1, RPL39, STAG1, ARMCX3, MEGF10, STK32B, C20orf203, STK26, BGN, MT1M, DOK5, BEX5, MAGIX, SLITRK4, MAGED1, PTK2, LY75, RECK, GOPC, PLXNB3, ABTB2, FOXI2, CLCN1, C5orf15, GRIA4, HOXD9, KMT2C, DBT, DMRTC1B, FAR2, CTDSPL, SLC22A15, FER1L6, C7, SIRPA, ME3, CELSR3, GSX2, KCNK18, SH3RF2, MAMLD1, CUZD1, URAD, IRF5, IRS1, SRXN1, GFPT1, FAM184B, TC2N, SLC25A48, NCK2, SPIN4, FEV, WDR44, TENT5A, ANXA2R, DKC1, SETD5, ALKAL2, DMD, MFSD6, LIPI, PNMA5, KREMEN1, KLHDC8A, PROM1, PRPS1, CACNA2D3, ELF4, CCN4, SIGLEC12, MAGED2, PCDHA10, UBE2A, MYOF, KATNAL2, GSPT2, APLN, NFX1, SEC31B, LOX, CD99L2, SUCLA2, DNAAF6, KCNE3, MESP2, CXCL14, NKRF, NLRP6, VBP1, TSPAN7, ARMCX2, FAM120A, LPL, SHISA4, MECP2, SLX4IP, RBMX, PSMD10, DGKI, RAB32, CD244, SLC16A2, SH3KBP1, STEAP1, TRAF3IP2, GLDN, ZFP36L1, ASB2, REG3G, CFC1B, GAGE12J, UBA1, SLC25A14, ZC3H12B, CACNA1F, JADE3, ADGRG2, MLIP, AZI2, PPARA, KLK13, ZNF229, SLITRK2, CREBZF, MED12, CUL5, FEZ2, RUNDC3B, CHST12, PKDCC, SASH1, GUCY1A2, KRTAP13-1, PAK3, RBP1, SIAH3, AR, MTMR8, RBM41, KCNMB2, KCTD16, SLCO3A1, BSND, CELF5, TERF1, FCMR, SCG2, XIAP, CSTF2, DESI1, MOBP, NT5C1A, NUDT19, KRT23, WDR72, ELOVL4, GUCY2F, ACSM3, MAP1LC3B2, ERCC6L, GIPC2, ALDH1A3, TFDP3, APEX2, YIPF6, ZNF471, RNF175, ATP6AP2, LRRC18, PDPN, GPC5, GK, FBXO39, VSTM5, ANO5, SLC38A5, UCP1, STAG2, IKZF1, COLGALT2, HSD17B10, MAF, OR1D5, TMEM255A, THOC2, CLOCK, GDI1, CES3, SEMA4A, LANCL3, SHOX2, GCNA, ANKK1, ADCY4, EVI5, AKAP10, IKZF4, TP53BP2, RERG, SMIM3, ATXN7L1, CEP164, SIRAL2, GPM6A, IFITM3, BLK, ABCB11, RBM10, MYADM, MBTPS2, ZNF391, ATXN7, ENOX2, MOSPD2, ZBTB33, MOXD1, SPIN3, RPGRIP1, NRK, RBBP8, TNFSF11, TSC22D3, PRAF2, PRLR, UPRT, FIG4, TMEM185A, SMIM10, NR4A3, ABCB4, TXNDC5, TMEM47, PER1, ZFP2, PDLIM3, CHST7, TCEAL4, DOCK10, HCRTR2, HPSE, SCHIP1, ZSCAN23, TBR1, UBL4B, OR2I1, CHGB, ARPP21, SLC22A3, COL4A4, NID2, JMY, TLL2, HSPB2, PDZD4, BLNK, TENT4A, FGF13, SLC25A53, TBL1X, SLC35B1, UBQLN2, BICC1, ITGA1, INVS, HLA-DRB5, YES1, MAGEE2, PODXL2, NWD2, SLC9C1, IRF1, INMT, MCHR2, FAM199X, C11orf58, CITED1, MGAT4A, STK32A, RARA, SYTL3, TRO, CDKL5, BEX1, BTG4, UGT1A1, EBP, ZXDA, PUDP, TMSB15A, POLR2B, ST18, RGS7, PABPC4L, IHH, ACVR2A, C11orf87, NKAP, AFF2, GRIPAP1, SPATA13, SLC9A7, GNL3L, ATRX, AIFM1, VPS13D, SYN1, ANKRD20A1, CACNG2, KCNK5, SPATA6L, PDE7A, TNIK, MORC4, TCEAL3, PRPF18, BEND2, GRP, ELK1, PRCC, RPS6KA6, PDCD1LG2, CMTR1, RAB33A, CETN2, SLC9B1, CEBPB, POMT2, SRPX, TNFSF14, EMID1, SMARCA1, SLC6A20, KLHL2, IL1R1, DAAM2, KCNAB3, TGFB3, NUP50, L1TD1, GPRASP1, FAM156A, TFE3, STX3, PRSS12, GPR101, SLC44A3, ZNF644, GLI3, LIN54, C1QTNF9B, SPG7, TMEFF2, ZNF283, KEL, ADAM11, GPRASP2, CCNQ, MAP3K7CL, CXorf58, FREM1, NDUFB11, DNAH11, PCYT1B, ENOX1, ERICH6B

Column: 13148_2016_274_MOESM6_ESM.xls-Additional_file_6C-Additional_file_6C_Commonly_hypermethylated_genes_between_IGHV_mutated_and_unmutated_prognostic_groips_in_PBMC_comparison
Genes (1305): SUN2, NGF, SOX3, LRIG3, OSR2, GULP1, NXNL1, FOXP3, EIF4A3, NALF2, TNRC18, KCNH7, HOMER2, EN1, TTYH1, SHH, MROH9, KRT19, SH3BP4, FAM110B, COL13A1, TNFRSF19, EVL, BHLHE23, EFEMP1, ACADL, TP53TG3D, HOXC4, NTRK3, DLX1, HOXD10, FYN, DOLPP1, ZFP92, POU4F2, SIX2, GBX2, TAS1R2, OR2J2, SAMD4B, CDK5R2, KCNC2, HENMT1, BTNL2, BARX1, NOL4L, CYP1B1, FRMD1, CDH7, PALLD, PHF2, CHST13, FUBP3, ST8SIA3, UNC79, GATAD2A, MAFA, AIFM3, ANO1, CD8B, SYNPR, SFRP4, PRDM5, LRRC71, GPR176, NECTIN1, SLC9A3, ZBTB7B, ALX1, TMEM200C, CYP2E1, EVX2, NHLH2, TACSTD2, ADCYAP1R1, CYP2A6, P2RY2, BCAP31, CAPN1, SSBP4, IL1RAPL2, SHISA7, NUP210, CLINT1, ZNF266, GATA6, SOX21, NT5C1B, TENM4, FIGN, HS6ST2, SLC18A3, SLC6A11, RIDA, AKAP14, TSKU, GOLGA8Q, PLPPR5, SFRP1, PRRG3, GPR83, ADCY3, ZC3H15, KDR, ADAM33, ZNF276, MMP2, SLC38A4, CHRNB4, C8orf90, PAPLN, OAF, BCL11B, MLPH, ZNF99, TRPA1, SNED1, ASNS, KCNK3, PRF1, TBX1, NUDT11, ZNF132, COL12A1, TMEM161B, LMO3, GJB6, HAND1, SYT15, PCDHB4, KCNG3, HOXA13, UBE2QL1, OBSL1, FBXL7, SLC17A6, IRX2, L1CAM, ZNF662, TBX4, ESX1, POTEB, LHFPL4, GSC, ADRA1B, TRANK1, LCK, HS3ST3A1, TMEM181, COL9A1, SMPD3, CNMD, IGFL4, SLC19A3, GLUD2, PCDHGB6, GHR, PCDHAC2, SYT3, CBX4, DKK3, DIO3, PTGDR, TLX1, NR2E1, PAK5, BLM, NOVA2, S1PR5, C2CD4D, PITX1, ATP8B2, OVOL1, MEOX2, BNC1, MFAP3L, ZNF782, ATOH1, ITGB2, NACC2, PAX9, ZNF709, IRX3, HOXD3, PDGFC, HOXC10, TBCD, NKX2-8, TSHZ1, ISL1, GLRA1, VAX1, SALL1, ZNF536, VPS37D, LRAT, ZNF560, ACAN, MID1, SYCE1, TP53TG3C, RIMS4, GLP1R, PRAC2, LHX6, RRAGB, KLF4, SLC15A1, NOL11, NEUROG3, PRDM14, S1PR1, IFT140, TMEM45B, KLK10, ALX4, FGD1, NMNAT2, BCLAF3, KIAA1755, GIMAP8, HOXC12, AKNA, NPY2R, ADRA1D, BCOR, KLHL34, PHOX2B, PRICKLE2, PABPC5, SAMD14, FOXB2, TMPRSS4, SEPTIN3, FAM163A, AKAIN1, SSUH2, SLC6A3, LIN28B, HTR1B, NRG1, TEX22, SIX6, EGFLAM, HOXC11, BDNF, IFT88, EFHD2, C1orf94, CALCB, PTPN14, DOC2B, IDS, GRK2, ZNF426, LYPD1, PRKD2, ATP2C2, TMPRSS5, SLC7A10, FAM110C, MSX1, PCDHGB4, SLC30A8, STEAP4, TFAP2B, GPRC5C, ARX, FREM2, TCHH, FAM237A, KRTAP12-3, ZCCHC12, DMRTA2, TBX3, SYNPO, GAGE12C, KITLG, KLHL1, DRGX, SLC6A7, TBCA, TCF15, MIPOL1, TSPAN9, ACSL4, DIABLO, KCNAB1, ADRB3, ZIC2, ACTL6B, SOX1, ADRA2A, DACT2, FOXA1, BTNL9, ASAP2, AK8, ORM2, CCDC116, KCNH3, PILRB, XG, HBA1, ARHGEF2, KIAA1210, ELAVL3, ERVV-2, NKX6-2, LCP2, TNXB, FGF5, ADGRL4, HEPN1, OSTM1, CFC1, POU3F2, ZNF98, TUNAR, DGKZ, KLHL22, CRHBP, CYP2A7, NELL2, OBSCN, FAM47A, PTCHD4, TRPC7, KCNH8, SLC10A4, ZNF630, SPRN, PTGER3, PLAG1, DSCAML1, NPY5R, SLITRK3, RPH3A, ZSCAN18, PTPRB, PCDHGA11, STYK1, TMEM108, LRATD1, IGSF8, AVIL, PAX1, EIF2B5, EDNRB, SCN5A, CCDC42, OPHN1, CIMAP2, RBP4, DPYS, CYP2A13, CA10, HOXD11, CCDC3, PDX1, TSHR, HTR1A, CYP26A1, NDN, GATA4, PHKA1, NEUROG1, ZNF703, SDR16C5, NKX2-5, SMIM32, SPRED3, IMPDH1, NDUFV1, IRX4, ENTPD6, RBPJL, IGSF1, C2, COBL, OTX2, NXF3, HS6ST1, DUOX2, CISH, PORCN, TSPAN14, PHF8, CLVS2, CFAP100, PDE1C, RHD, RFX4, CRISPLD1, KANSL2, SLC25A5, SACK1B, ZDHHC15, GDAP1L1, CSRP1, BARX2, HOXC9, POU4F1, LYAR, FGF18, GALNT9, TEAD4, C11orf21, C14orf39, FLNA, CPNE8, PRB2, TMEM176A, FAM181B, RAX, NR2F1, ANOS1, HNRNPUL1, LTBP2, CCDC184, FOXF2, PDZRN4, ALKAL1, EIF1AX, CT47A8, KCNK17, SHANK1, GAD2, ZIC4, SSTR1, PLPPR1, CRISPLD2, EPHA7, ATP2B3, AFAP1L1, BAG3, FLRT2, TWIST1, INSM2, SCAND3, CDK2AP1, ZIM2, SLC2A14, SH2D1A, ZIC3, PTPRN, VSTM2B, ZNF438, PJA1, PLA2G4C, TMCO4, PCDH8, CASK, CLEC14A, CNKSR2, ADRA2C, MOS, LRRFIP1, TRABD2B, KCNA4, PRDM6, NME7, PCP4L1, SH3GL3, VGLL2, ARRDC4, KHDC1, TRAM1L1, ZNF300, TMEM132E, TBX2, CYP2F1, TRMO, SLC1A6, SPMIP5, DACT3, GTF3C1, CSPG4, SALL3, DES, SYT9, NOS1, ZNF454, ID4, ASS1, MTARC2, KLHL3, NHEJ1, TINCR, PKD1L1, NPC1, NUTF2P4, CES1, GRIN3A, ITGA11, LYPD2, EOMES, KDM3B, TAC1, STOML1, PLA2G7, ATOH8, ELL, GLYATL1, DCC, EBF2, TRPV3, DLX6, KIF4A, LMX1B, MRPL27, GATA3, CNTN1, HTRA1, ANK1, VSTM2A, ACTR3C, PRR23E, NXPH1, ZFP37, PRR15, UTF1, ARAP3, RGS17, NRN1, PPL, RNF180, CACNG8, PTGFR, TRAF3IP3, VSIR, GPR149, AFG3L2, GZF1, NHERF1, PDE2A, TPCN2, HK2, CHGA, CACNA1E, CYTIP, FAM25A, NKX2-2, TPPP, SERTAD4, PTPN21, ARMC3, SPATA19, VAX2, WASF3, USP11, HTATIP2, BCORL1, SPANXN4, KRT7, IGDCC4, HIGD1A, CDAN1, AP3B2, MLXIPL, SCGN, OPRK1, SPATC1L, ONECUT2, CCDC177, ARHGAP36, LAMA1, CDH20, PPP1R3F, CT47A11, SUV39H1, GRIA3, CHST8, S100A6, ACTN2, GPHRB, DTNA, EPB42, PKD1L2, OTP, HSPA12A, SKOR2, E2F6, EDN3, ZDHHC9, HOXA9, MAGEA4, HMCN2, FAT1, RCN1, SFT2D3, UBAC1, TRARG1, PXN, HTR2C, VGLL3, LHX5, PAX6, TIMM17B, SLC18A2, PPM1N, OLIG2, OLIG3, WNK3, PBX4, BEGAIN, PGAP4, AVPR1A, IRGC, WNT5A, PCDH19, SLX9, CDH8, PDE4C, MATN1, MAN2C1, LHX2, EMX1, RAET1G, CFAP90, NPM2, GRAMD2A, PCDHA12, NECAB1, NKAIN3, CREB3L1, DCLK1, CBLN1, RASL11B, THNSL2, TMEM239, TIFAB, CALCA, CT47A7, TAF1D, FBP1, MXRA5, PAX2, DISP3, ATG12, CRACDL, CRH, SULT1A1, MYO5B, LIAT1, IFITM1, TLX3, GAS6, FOXF1, ZNF185, CD9, LEPR, GPC3, LRRTM1, SNX7, SMIM43, PGBD5, EVPL, NKD1, LRP8, ZNF578, KIAA2012, KCND2, BHMT, MSX2, PGR, INSRR, SLC6A15, DDX60L, CXCL6, TAF1, PCDHGB7, DUSP9, INTU, PKM, ACADSB, ONECUT1, SP5, IRF6, DMRT3, CLXN, HOXB13, MYO1F, HOXA11, SH2D2A, HUWE1, DLX2, GSTM3, POLA1, PNCK, ARHGAP29, ADAM12, CDX4, FNDC7, PRSS3, RAD51D, MYOD1, ROBO3, AJUBA, SOX2, FAM47E-STBD1, FAM222A, WNT7A, SCARF2, FSTL4, MSRA, C8orf34, ZNF729, TRIM16, TLL1, KCNV2, OPLAH, SARS1, NFIB, HMX3, SNCB, OSR1, SIX1, CYP4F2, ORM1, CHRM1, FNTB, PFKFB1, NPAS4, IGFBP3, RSRP1, DLC1, TOM1L1, FOXG1, DLX5, TRIM65, IGFBPL1, XAGE1A, CERS4, LHX3, BMP4, TOX3, ZNF697, MGAT5B, SLC35G2, CACNG7, CAT, OR10H2, RS1, SLC25A6, SPIN2A, NEFM, CXCL2, CARMIL2, VSTM2L, TDRP, SYT2, PITX2, SKOR1, ZDHHC11B, HLA-G, LRFN5, AIFM2, FOXC2, KCNJ3, SLCO2A1, VIPR1, SLF2, ABLIM2, ZNF469, ATP5F1A, GPR37, FRY, RNF157, CRMP1, FGD5, SLC2A3, FOXC1, MXRA8, GRAMD1A, GRK1, PRKCG, ITGAL, GABRA5, GABRA4, SP8, CCDC34, EPS8L1, BSX, TNFRSF10D, HPCAL4, CLEC11A, FEZF1, B3GAT1, TBX20, PLA2G10, DUOXA1, CYP4F22, ZC3H3, TFAP2D, MARCHF11, DSC2, ACER3, SULT4A1, NOX4, GPR68, EGR4, ITGA8, TMEM270, MAD2L2, KCNT1, PLLP, STARD8, NOTCH4, ERBB4, CA4, EEIG2, LRRC3B, AJAP1, CHRDL1, DCDC2, PTCH1, STC2, NEUROD1, WT1, ESRP1, NR0B1, MSC, IRX6, LHX4, PROP1, AP2A1, RBMXL3, MTERF1, DSC3, FOXA3, ENTPD1, APIP, CRHR2, CIDEB, FYB1, CNPY1, ATR, SCART1, EGFR, RUNX1T1, SCRT2, ACTA1, GDF6, RHOBTB1, FOXD2, PTCHD1, RND3, UNCX, AFAP1L2, SRRM4, PLEC, PRAC1, RC3H2, VILL, CTBP2, DNAAF3, SLC34A2, FOXD1, COL6A6, KCNH5, ST8SIA5, NCKAP5, FGF4, ECRG4, ZBTB16, DLX4, XCR1, DSCAM, COL27A1, HSF4, GREB1L, ECE2, ZC4H2, FMNL3, MKI67, FOXQ1, QRFPR, NPY1R, PLEKHA7, PLEKHH2, FGFR2, PCDHB1, GYG2, PDLIM4, DEUP1, ZAP70, KLHL40, MOCS1, CD1E, PROKR2, YAP1, SYNDIG1, PTPRU, C19orf81, TACR3, LRRC49, FAAH, OR6B3, HIF1AN, RSPO4, EN2, RTBDN, PCGF3, PTPRQ, SRGAP2C, GPR35, SOX14, METAP1D, PMP22, WDPCP, LMX1A, KLHL35, FAM91A1, HAND2, LYNX1, FOLH1, MAGEE1, KCNK1, SPEG, PPFIA3, KCNE5, LOXL2, USP29, TNRC6C, JAM3, GPC4, EPHA10, CEBPE, ZNF529, PLG, PRRT4, CLEC3A, INSYN2A, PAX3, KBTBD11, BCL9L, HCFC1, DMRT2, CPXM2, C4orf50, RPRM, ADCYAP1, SMIM17, NKX3-2, PRDM16, HMX1, MALL, LAT, HMX2, EGLN3, INSM1, EVX1, PRKACG, TUB, FEZF2, DUOX1, RTL8B, NTN1, TMPRSS11E, STAC, MCC, TAFA4, ISLR2, PRRG1, EEFSEC, TSPAN2, PLA2G4D, TBX21, RASL12, CHP2, KIF1A, CAMK2N1, PIP5K1C, DAW1, ACSF2, PAPPA, ZNF214, SIM2, INA, VWA2, SLC13A3, AARD, STRBP, GPATCH2L, DRD2, POU3F3, LVRN, NKX2-6, PRSS56, CXCL1, HOXA7, FUT9, MTNR1B, USP20, NEUROD2, PCDHB13, CCND1, HMGCLL1, NPR3, GRIK1, TACC2, CARM1, TECTA, LACTBL1, ELFN1, HAPSTR2, TMEM59L, TFAP2A, CPXM1, FOXA2, MPO, ENTREP1, LGR6, CLDN11, KCNV1, PRSS23, PTPRA, PES1, TMEM179, GTF2F2, PCDHGA5, TBX18, NUP58, WNT7B, EXTL3, SIM1, PTPRZ1, AHRR, MYH14, DLX3, IFNL4, CRACR2A, GABRB2, NMBR, GHSR, SERGEF, TMLHE, GPRC5B, VSX1, GDNF, PON3, SFXN5, CD8A, GRHL2, ZNF518B, PPP1R13L, COL5A3, THBD, MYH9, ANKS1A, CENPA, ITIH1, SLC8A2, DCUN1D1, TRIM62, BTBD17, TMEM271, TMEM233, GLRB, CT47A10, OSBP2, CDCP1, KIF2A, RESP18, MNX1, SLC30A2, CBX8, SOX17, NR2F2, KBTBD12, RRP15, IRX5, TNFRSF1A, NEXMIF, MEIS1, C8orf48, TMEM229A, FGF3, FZD10, GPR173, CPLX2, PAGE1, PCNX2, IGFBP1, LONRF3, SFRP2, IRX1, OTOP3, PAX7, GAS1, KCNK12, AGTR1, MLF1, JPH3, HOXB8, DBX1, GNGT2, MAPK10, ADAMTS9, RIPK4, SYT6, GSTK1, CENPVL1, LHX9, GAD1, ST6GAL2, NKX2-3, ACP7, STAB1, ENPP7, BARHL1, PAH, OPRM1, TMC2, COL24A1, TIMP3, PLPP4, ASB5, ADAMTS20, SCML1, LRP12, MMD2, EFL1, SLITRK5, ZNF273, PRRX1, RPN1, SOX9, SIX3, KIRREL2, TMEM215, TMEM98, NICOL1, ATAD3A, TF, ZAR1, ONECUT3, RAP1GAP, UPP1, NKX6-1, OTOG, CDH6, MED15, ADAMTS1, SLC35F4, ALX3, PRTG, PCDHB9, NOVA1, ARL4C, CACNG5, OLFM1, RBM24, CT47A4, CHRM2, CFHR4, GALNT18, HAS1, SEMA3F, NFKB1, SOX11, LHX8, NCAN, COL14A1, EMX2, CNNM1, AURKAIP1, IL32, GCM2, PDCD5, SP6, POLE, PCDHB14, CAMK1G, PCDHA11, LCE3A, PCDHGB3, MT1A, HOXD13, FIBIN, VAC14, FAM162B, PPP1R1A, C10orf53, GABRE, ADCK1, MTNR1A, TCF21, NEURL1B, MYO10, UGT3A1, NHS, KY, NDUFA10, GCGR, ITGA2B, FER1L5, PRPH, NAT16, SH3PXD2B, RGS20, PCDHA9, PDGFRA, TAFA5, NKX2-1, C6orf58, FOXE1, CACNG6, PSTPIP1, PCSK1, FSTL1, USP6, HELT, SLC13A5, RXFP3, TEX11, DDX25, NEUROD6, FOXD4L3, ANKDD1B, HLA-F, R3HCC1, SCUBE3, FRMD5, ARHGEF10, ANTXR1, TBX5, SPTBN4, MYF5, NPHP1, SLC32A1, POM121L2, FZD8, NR1D2, EFS, DMBX1, CXorf51A, PTF1A, CUL2, NKX2-4, TBXA2R, CYP26C1, SIGLEC15, CDX2, ZNF516, OTX1, PRLHR, HSP90AA1, PABPC1L2B, VEGFA, CXCL5, SST, SP9, SLC6A2, PITPNM3, PCDHA2, NLGN3, PABPC1L2A, PARP10, PRDM13, OR2T1, SPATA6, NFIX, NXNL2, PRDM12, ITIH5, YPEL1, PCDHA4, BNIP3, COL6A2, WNT2, FRMPD1, TUBB2A, ERBB3, SH3D19, OXT, ZNF177, BRD7, SATB2, SLC7A2, PCSK9, OCA2, SLC6A5, CCDC158, HTR7, KRT33A, NPAS2, HOXD8, GDAP1, ULBP1, PRRT1, SUSD5, LIPA, CLDN10, WRAP73, HIF3A, GPR6, PLCXD3, HOXC13, DISP1, HOXD12, LBX1, TBX15, HMGA2
